Gene lists read by software from the paper's tables and supplementary files (Rummagene). Names were converted to human gene symbols, whatever the organism studied; row order is not kept.

Genes (10): ALPL, COL1A1, COL1A2, COL2A1, DYNC2H1, FGFR3, GLI3, LMX1B, RUNX2, SHOX
Column: AOGS-104-860.nxml-TABLE_2-Gene

Genes (14): ALPL, COL1A1, COL1A2, COL2A1, DYNC2H1, DYNC2I2, EBP, FGFR3, GLI3, KIF22, LMX1B, RUNX2, SHOX, TBX4
Column: AOGS-104-860-s001.docx-0-Results_of_WES

Paper: PMC11981112
